Gene lists read by software from the paper's tables and supplementary files (Rummagene). Names were converted to human gene symbols, whatever the organism studied; row order is not kept.

Genes (5): ACTB VCAM1 TP53 KEAP1 AKT1
Column: kjg-83-1-6.nxml-Table_2-Primer

Paper: PMC12094000
